Source: Rummagene, which extracts columns of genes from supplementary tables. Genes are given as human symbols even where the study used another organism, and not in the table's order.

Genes (15): ACTA1 C1QA CHI3L1 CSPG5 CX3CL1 DCN GFAP LAG3 LAMB2 MMP2 NFASC NPTX1 RELN UCHL1 VCAM1
Column: nihpp-2025.11.10.687295v1.nxml-Table_1-Protein

Paper: PMC12642327
